Source: Rummagene, which extracts columns of genes from supplementary tables. Genes are given as human symbols even where the study used another organism, and not in the table's order.

Genes (508): ALX3, ARGFX, ARNT2, ATF2, ATF3, ATF4, ATF6, ATF7, BACH1, BACH2, BARHL1, BARHL2, BARX1, BARX2, BATF, BATF3, BCL6, BCL6B, BHLHE22, BHLHE23, BHLHE40, BHLHE41, BSX, CDX1, CDX2, CDX4, CEBPA, CEBPB, CEBPD, CEBPE, CEBPG, CENPB, CLOCK, CREB1, CREB3, CREB3L1, CREB3L4, CREM, CTCF, CTCFL, CUX1, CUX2, DBP, DLX5, DLX6, DMRT3, DMRTA2, DMRTC2, DPRX, DRGX, DUX4, DUXA, E2F1, E2F2, E2F3, E2F4, E2F6, E2F7, E2F8, EBF1, EBF3, EGR1, EGR2, EGR3, EGR4, EHF, ELF1, ELF2, ELF3, ELF4, ELF5, ELK1, ELK3, ELK4, EMX1, EMX2, EN1, EN2, EOMES, ERF, ERG, ESR1, ESR2, ESRRA, ESRRB, ESX1, ETS1, ETS2, ETV1, ETV2, ETV3, ETV4, ETV5, ETV6, EVX1, EVX2, FERD3L, FEV, FIGLA, FLI1, FOS, FOSL1, FOSL2, FOXB1, FOXC1, FOXH1, GABPA, GATA1, GATA2, GATA3, GATA4, GATA5, GATA6, GBX1, GBX2, GCM1, GCM2, GFI1, GLI2, GLI3, GLIS1, GLIS2, GLIS3, GMEB2, GRHL1, GRHL2, GSC, GSC2, GSX1, GSX2, HES1, HES2, HES5, HES6, HES7, HESX1, HEY1, HEY2, HIF1A, HINFP, HLF, HLTF, HMBOX1, HNF1A, HNF1B, HOXA1, HOXA10, HOXA13, HOXA2, HOXA4, HOXA5, HOXA6, HOXA7, HOXA9, HOXB13, HOXB2, HOXB3, HOXB4, HOXB5, HOXB6, HOXB7, HOXB8, HOXB9, HOXC10, HOXC11, HOXC12, HOXC13, HOXC4, HOXC8, HOXC9, HOXD10, HOXD11, HOXD12, HOXD13, HOXD3, HOXD4, HOXD8, HOXD9, HSF1, HSF2, HSF4, IKZF1, INSM1, IRF1, IRF2, IRF3, IRF4, IRF5, IRF6, IRF7, IRF8, IRF9, ISL2, ISX, JDP2, JUN, JUNB, JUND, KLF10, KLF11, KLF13, KLF14, KLF15, KLF16, KLF17, KLF2, KLF3, KLF4, KLF5, KLF6, KLF9, LBX1, LBX2, LEF1, LHX1, LHX2, LHX5, LHX6, LHX9, LIN54, LMX1A, LMX1B, MAF, MAFA, MAFF, MAFG, MAFK, MAX, MAZ, MEF2A, MEF2B, MEF2C, MEF2D, MEIS1, MEIS2, MEIS3, MEOX1, MEOX2, MGA, MITF, MIXL1, MLX, MLXIPL, MNT, MNX1, MSANTD3, MSC, MSX1, MSX2, MTF1, MYB, MYBL1, MYBL2, MYC, MYCN, MYF6, MYOD1, MZF1, NEUROD2, NEUROG1, NEUROG2, NFAT5, NFATC1, NFATC2, NFATC3, NFATC4, NFE2, NFE2L1, NFIL3, NFIX, NFKB1, NFKB2, NFYA, NFYC, NHLH2, NKX2-2, NKX2-3, NKX2-5, NKX2-8, NKX6-1, NKX6-2, NKX6-3, NOTO, NR1D1, NR1D2, NR1I2, NR1I3, NR2C1, NR2C2, NR2F1, NR2F2, NR3C1, NR3C2, NR4A1, NR4A2, NR5A1, NR6A1, NRF1, NRL, OLIG1, OLIG2, OLIG3, ONECUT1, ONECUT2, ONECUT3, OSR1, OSR2, OTX1, OTX2, OVOL1, OVOL2, PAX1, PAX3, PAX4, PAX5, PAX6, PAX7, PAX9, PBX1, PBX2, PBX3, PDX1, PHOX2A, PHOX2B, PITX1, PITX2, PITX3, PKNOX1, PKNOX2, PLAG1, PLAGL2, POU1F1, POU2F1, POU2F2, POU2F3, POU3F1, POU3F2, POU3F3, POU3F4, POU4F1, POU4F2, POU4F3, POU5F1, POU5F1B, POU6F1, POU6F2, PPARD, PPARG, PRDM1, PRDM4, PROP1, PROX1, PRRX1, PRRX2, RARA, RAX, RAX2, RBPJ, REL, RELA, RELB, REST, RFX1, RFX2, RFX3, RFX4, RFX5, RFX7, RHOXF1, RORA, RORB, RORC, RREB1, RUNX1, RUNX2, RUNX3, RXRB, RXRG, SCRT1, SCRT2, SHOX, SIX1, SIX2, SMAD3, SMAD5, SNAI1, SNAI2, SNAI3, SOHLH2, SOX21, SP1, SP2, SP3, SP4, SP8, SP9, SPDEF, SPI1, SPIB, SPIC, SREBF1, SREBF2, SRF, STAT1, STAT3, TBP, TBR1, TBX1, TBX15, TBX18, TBX19, TBX2, TBX20, TBX21, TBX3, TBX4, TBX5, TBX6, TBXT, TCF3, TCF4, TCF7, TCF7L1, TCF7L2, TCFL5, TEAD1, TEAD2, TEAD3, TEAD4, TEF, TFAP2A, TFAP2B, TFAP2C, TFAP2E, TFCP2, TFDP1, TFE3, TFEB, TFEC, TGIF1, TGIF2, TGIF2LX, TGIF2LY, THAP1, THAP11, THRB, TLX2, TP53, TP63, TP73, UNCX, USF1, USF2, VAX1, VAX2, VDR, VENTX, VEZF1, VSX1, VSX2, XBP1, YY1, YY2, ZBED1, ZBTB12, ZBTB14, ZBTB26, ZBTB32, ZBTB33, ZBTB6, ZBTB7A, ZBTB7B, ZBTB7C, ZEB1, ZFP42, ZFP57, ZIC1, ZIC3, ZIC4, ZIC5, ZKSCAN1, ZKSCAN5, ZNF135, ZNF136, ZNF140, ZNF143, ZNF148, ZNF16, ZNF24, ZNF263, ZNF274, ZNF282, ZNF317, ZNF341, ZNF354C, ZNF382, ZNF384, ZNF410, ZNF449, ZNF460, ZNF528, ZNF652, ZNF682, ZNF684, ZNF740, ZNF75D, ZSCAN29, ZSCAN4
Column: media-1.xlsx-Supp_Table_17-Unnamed_1

Genes (723): A2M, ABCA1, ACE, ADAM10, ADAM11, ADAM12, ADAM15, ADAM17, ADAM20, ADAM21, ADAM23, ADAM28, ADAM29, ADAM9, ADAMTS3, ADCYAP1, ADGRB1, ADGRE5, ADM, AGRN, AGT, AIMP1, ALB, ALCAM, ALKAL2, ALOX5AP, AMBN, AMH, ANGPT1, ANGPT2, ANGPT4, ANGPTL1, ANGPTL2, ANGPTL4, ANGPTL5, ANOS1, ANXA1, ANXA2, APLN, APOA1, APOC1, APOC2, APOC4, APOD, APOE, APOO, APP, ARF1, ARMH4, ASIP, ATP1B1, AZGP1, B2M, BACE1, BACE2, BCAN, BDNF, BGN, BMP1, BMP2, BMP3, BMP6, BMP7, BMP8A, BMP8B, BOC, BST2, BTC, BTNL8, C1QA, C1QB, C3, C4BPA, C5, CADM1, CADM2, CADM3, CADM4, CALCB, CALM1, CALM2, CALM3, CALR, CCK, CCL2, CCL28, CCL3, CCL3L1, CCL4, CCL4L2, CCL5, CCL8, CCN1, CCN2, CCN3, CD14, CD1D, CD2, CD200, CD209, CD22, CD226, CD24, CD244, CD274, CD28, CD300A, CD300C, CD300LF, CD320, CD38, CD40, CD40LG, CD44, CD47, CD48, CD52, CD55, CD58, CD59, CD6, CD7, CD72, CD79B, CD80, CD82, CD86, CD9, CD96, CD99, CDCP1, CDH1, CDH13, CDH2, CDH3, CDH4, CDH6, CDH9, CDHR2, CEACAM1, CEL, CFAP54, CFD, CHAD, CHL1, CIB1, CKLF, CLCF1, CLDN1, CLDN11, CLEC11A, CLEC2B, CLEC2D, CLEC2L, CLEC3A, CLMP, CLU, CLUL1, CMTM8, CNMD, CNTN1, CNTN2, CNTN3, CNTN4, CNTN5, CNTN6, COL10A1, COL11A1, COL11A2, COL12A1, COL13A1, COL14A1, COL15A1, COL16A1, COL17A1, COL18A1, COL19A1, COL1A1, COL20A1, COL21A1, COL22A1, COL24A1, COL26A1, COL27A1, COL28A1, COL4A1, COL4A2, COL4A3, COL4A4, COL4A5, COL4A6, COL5A1, COL5A2, COL5A3, COL6A1, COL6A2, COL6A6, COL7A1, COL8A1, COL8A2, COL9A1, COL9A2, COL9A3, COLQ, COPA, CORIN, CORT, CP, CPAMD8, CRH, CRIPTO, CRLF1, CRTAM, CSF1, CTF1, CTSD, CX3CL1, CXADR, CXCL12, CXCL14, CXCL16, CXCL3, CXCL5, CXCL8, CYTL1, DCHS1, DCN, DKK2, DKK3, DLK1, DLK2, DLL1, DLL3, DRAXIN, DSCAM, DSCAML1, DUSP18, EBI3, ECM1, EDA, EDIL3, EFEMP1, EFEMP2, EFNA1, EFNA2, EFNA3, EFNA5, EFNB1, EFNB2, EFNB3, EGF, EMC1, ENG, ENHO, ENPP1, ENTPD1, EPCAM, EPHA4, ESAM, EZR, F10, F11, F11R, F12, F13A1, F8, FAM3B, FAM3C, FAP, FAT4, FBLN1, FBLN2, FBN1, FCAR, FCN1, FGF1, FGF11, FGF12, FGF13, FGF14, FGF17, FGF2, FGF20, FGF22, FGF7, FGF9, FGFRL1, FGL1, FLRT1, FLRT2, FLRT3, FN1, FNDC5, FSTL5, FURIN, GAD1, GAS6, GC, GDF10, GDF11, GDF15, GGT1, GHRL, GLG1, GNAS, GNRH1, GP1BA, GPC6, GPI, GREM1, GRN, GSTP1, HAPLN1, HAS1, HAS2, HAVCR1, HBEGF, HEBP1, HGF, HMGB1, HP, HSP90B1, HSPG2, ICAM1, ICAM2, ICAM3, ICAM5, ICOSLG, IFNA13, IFNA2, IGF1, IGFBP4, IGFBP7, IGFBPL1, IGSF10, IGSF11, IGSF21, IGSF3, IL10, IL12A, IL15, IL16, IL18, IL18BP, IL1A, IL1B, IL1RN, IL33, IL34, IL7, ILDR2, IMPG2, INHA, INHBA, INHBB, ITGA4, ITGA9, ITGAL, ITGAM, ITGB1, ITGB2, ITM2B, JAG1, JAG2, JAM2, JAM3, JAML, KCNA1, KIAA0319L, KIRREL1, KIRREL3, KITLG, KL, KLKB1, L1CAM, LAMA1, LAMA2, LAMA3, LAMA4, LAMA5, LAMB1, LAMB2, LAMB3, LAMC1, LAMC2, LAMC3, LEFTY1, LFNG, LGALS1, LGALS3, LGALS3BP, LGALS9, LGI1, LGI2, LGI3, LGI4, LIF, LILRA6, LILRB2, LILRB4, LIN7A, LIN7B, LIN7C, LIPC, LIPH, LPA, LPL, LRCH4, LRFN1, LRFN4, LRFN5, LRIG1, LRIG2, LRP1B, LRPAP1, LRRC4, LRRC4B, LRRC4C, LRRN1, LRRN2, LRRTM2, LRRTM3, LRTM2, LSAMP, LTB, LTBP1, LTBP3, LTF, LY6G5C, LY86, LYPD6, LYZ, MADCAM1, MAG, MANSC1, MCAM, MDK, MEGF10, MELTF, MFAP3L, MFGE8, MFNG, MICA, MICB, MIF, MMP14, MMP15, MMP16, MMP2, MMRN2, MPDZ, MPIG6B, MPZ, MPZL3, MSN, MUC1, MUC4, MXRA8, MYEOV, NAMPT, NCAM1, NCAN, NDP, NECTIN1, NECTIN2, NECTIN3, NEGR1, NELL2, NEO1, NETO2, NFASC, NGF, NID1, NLGN1, NLGN2, NLGN3, NLGN4X, NLGN4Y, NOG, NPFF, NPHS1, NPNT, NPPC, NPTX2, NPY, NRG1, NRG2, NRG3, NRG4, NRP1, NRXN1, NRXN2, NRXN3, NTM, NTN1, NTN4, NTNG1, NTNG2, NUCB2, NXPH1, NXPH3, OCLN, OGN, OLFM2, OMG, OPCML, OSM, PAM, PAPLN, PATJ, PCDH15, PCDHA1, PCDHA10, PCDHA4, PCDHA6, PCDHA9, PCDHB3, PCDHGB6, PDCD1LG2, PDGFA, PDGFB, PDGFC, PDGFD, PDPN, PDYN, PECAM1, PENK, PF4, PGF, PI16, PLA2G10, PLAT, PLAU, PLB1, PLEKHO2, PLTP, PLXNA1, PLXNA2, PODXL, PODXL2, POMZP3, PPBP, PRNP, PROC, PROS1, PRRG4, PRSS3, PRSS55, PSAP, PSEN1, PTDSS1, PTGFRN, PTN, PTPRC, PTPRK, PTPRM, PTPRZ1, PVR, PYY, PZP, RARRES1, RARRES2, RECK, RELN, REN, RETN, RGMA, ROBO1, RPS19, RSPO2, RSPO3, RSPO4, RTN4, S100A10, S100A4, S100A8, S100A9, S100B, SARAF, SCUBE2, SDC2, SDC4, SDK2, SECTM1, SELL, SELP, SELPLG, SEMA3A, SEMA3B, SEMA3C, SEMA3D, SEMA3E, SEMA3F, SEMA4A, SEMA4B, SEMA4C, SEMA4D, SEMA4F, SEMA4G, SEMA5A, SEMA5B, SEMA6A, SEMA6B, SEMA6C, SEMA6D, SEMA7A, SERPINA1, SERPINE1, SERPINE2, SERPINF1, SERPING1, SFRP1, SFRP2, SFTPD, SHISA4, SI, SIGLEC1, SIGLEC12, SIGLEC14, SIGLEC5, SIGLEC7, SIGLEC8, SIGLEC9, SIRPA, SIRPB2, SLAMF7, SLC6A8, SLIT1, SLIT2, SLIT3, SLITRK1, SLITRK2, SLITRK3, SLITRK4, SLITRK5, SLITRK6, SNX14, SORL1, SOSTDC1, SPARC, SPINT1, SPN, SPON1, SPON2, SPP1, SST, ST14, ST6GAL1, STX1A, SYT1, TAC1, TAC3, TAC4, TAFA4, TCN2, TCTN1, TF, TFPI, TG, TGFA, TGFB1, TGFB2, TGFB3, TGFBI, TGOLN2, THBS1, THBS2, THBS4, THY1, TIGIT, TIMP1, TIMP2, TIMP3, TNC, TNF, TNFRSF14, TNFSF10, TNFSF12, TNFSF13, TNFSF13B, TNFSF14, TNFSF4, TNFSF8, TNFSF9, TNR, TNXB, TPH1, TRAF2, TREML4, TSPAN3, TSPAN33, TSPAN5, TYROBP, UCN, ULBP3, VCAM1, VCAN, VEGFA, VEGFB, VEGFC, VEGFD, VGF, VIP, VSIG10, VSIR, VSTM4, VTN, VWF, WIF1, WNT10A, WNT10B, WNT16, WNT2B, WNT3, WNT5A, WNT5B, WNT6, WNT7A, WNT7B, WNT8A, ZDHHC5, ZNRF3, ZP3
Column: media-1.xlsx-Supp_Table_18-Unnamed_3

Genes (713): ABCA1, ACKR1, ACKR2, ACKR3, ACKR4, ACVR1, ACVR1B, ACVR1C, ACVR2A, ACVR2B, ADAM10, ADAM12, ADAM15, ADAM17, ADAM19, ADAM23, ADAM9, ADAMTS1, ADAMTS13, ADAMTS4, ADCY1, ADCY2, ADCY5, ADCY6, ADCY8, ADCY9, ADCYAP1R1, ADGRA2, ADGRE2, ADGRE5, ADGRG5, ADORA1, ADORA2A, ADORA2B, ADRA2A, ADRB2, AGER, ALCAM, ALK, ALOX5, AMFR, AMIGO2, ANXA2, APLNR, APLP1, APLP2, APOA1, APP, AQP1, AQP9, ASGR1, ASGR2, ATP1A3, ATP6AP2, ATRN, AXL, BACE1, BAMBI, BCAM, BDKRB2, BMPR1A, BMPR1B, BMPR2, BOC, BTN3A1, BTN3A2, BTN3A3, C19orf38, C1R, C3AR1, C5AR1, C5AR2, CACHD1, CACNA1B, CACNA1C, CACNA1D, CACNA1E, CADM1, CADM2, CADM3, CADM4, CALCR, CALCRL, CAMK2A, CCBE1, CCKBR, CCR1, CCR10, CCR2, CCR4, CCR5, CCRL2, CD151, CD163, CD180, CD2, CD200, CD200R1, CD209, CD22, CD226, CD244, CD247, CD274, CD28, CD300C, CD300E, CD300LB, CD320, CD33, CD36, CD37, CD38, CD4, CD40, CD40LG, CD44, CD46, CD47, CD5, CD53, CD55, CD6, CD63, CD68, CD69, CD7, CD72, CD74, CD79B, CD80, CD81, CD82, CD86, CD8A, CD9, CD93, CD96, CD99, CDH1, CDH10, CDH11, CDH2, CDH3, CDH4, CDON, CEACAM1, CEACAM19, CEACAM4, CELSR1, CFAP54, CFB, CFTR, CHL1, CHRNA7, CHRNB3, CLDN1, CLDN11, CLDN4, CLDN5, CLDN7, CLEC10A, CLEC1B, CLEC2B, CLEC2D, CLEC2L, CLEC4A, CMKLR1, CMKLR2, CNR1, CNTFR, CNTN1, CNTN2, CNTN5, CNTNAP1, CNTNAP2, COL13A1, CR1, CRHR1, CRLF1, CSF1R, CSF2RA, CSF2RB, CSF3R, CSPG4, CX3CR1, CXADR, CXCR4, DAG1, DCBLD2, DCC, DCHS1, DDR1, DDR2, DPP4, DSCAM, DYSF, EDA2R, EDAR, EGFR, ENG, ENPEP, EPCAM, EPHA10, EPHA2, EPHA3, EPHA4, EPHA5, EPHA6, EPHA7, EPHA8, EPHB1, EPHB2, EPHB3, EPHB6, EPOR, ERAP1, ERBB2, ERBB3, ERBB4, ESAM, EVC2, EZR, F10, F11, F11R, F12, F2R, F2RL1, F3, F5, F8, FAP, FAS, FAT4, FCAR, FCGRT, FGFR1, FGFR2, FGFR3, FGFRL1, FLRT3, FLT1, FLT4, FPR1, FPR2, FPR3, FURIN, FXYD1, FZD1, FZD2, FZD3, FZD4, FZD5, FZD6, FZD7, FZD8, GFRA1, GLRA2, GNRHR, GP1BA, GP1BB, GP6, GP9, GPC1, GPC4, GPIHBP1, GPR19, GPR37, GPR37L1, GPR39, GPR55, GREM2, GRIN2A, GRIN2B, GRIN2C, GRIN2D, GRM1, GRM4, GRM5, GRM7, HAS2, HAVCR1, HAVCR2, HCST, HTR1D, HTR1E, HTR2A, HTR2B, HTR2C, HTR4, HTR5A, HTR6, HTR7, ICAM1, ICAM3, IFNAR1, IFNAR2, IFNGR1, IGDCC4, IGF1R, IGF2R, IGSF11, IGSF21, IGSF5, IGSF8, IGSF9B, IL10RA, IL10RB, IL12RB1, IL12RB2, IL15RA, IL18R1, IL18RAP, IL1R1, IL1R2, IL1RAP, IL1RAPL1, IL1RAPL2, IL20RA, IL27RA, IL2RA, IL36R, IL4R, IL6R, IL6ST, IL7R, ILDR2, INSR, ISLR2, ITGA1, ITGA10, ITGA2, ITGA2B, ITGA3, ITGA4, ITGA5, ITGA6, ITGA7, ITGA8, ITGA9, ITGAD, ITGAE, ITGAL, ITGAM, ITGAV, ITGAX, ITGB1, ITGB2, ITGB3, ITGB4, ITGB5, ITGB7, ITGB8, JAM2, JAM3, JAML, JMJD6, KCNA3, KCND1, KCND2, KCNH1, KCNJ10, KCNJ4, KDR, KIAA0319L, KIRREL1, KIT, KLKB1, KLRB1, KLRC1, KLRC2, KLRC3, KLRD1, KLRF1, KLRG1, KLRK1, KREMEN1, L1CAM, LAIR1, LAMP1, LAT, LDLR, LEPR, LGR4, LGR5, LGR6, LHCGR, LIFR, LILRA1, LILRA4, LILRA6, LILRB1, LILRB2, LILRB3, LILRB5, LINGO1, LPAR1, LPAR2, LPAR4, LPL, LRCH4, LRFN2, LRFN5, LRP1, LRP11, LRP12, LRP2, LRP4, LRP5, LRP6, LRP8, LRPAP1, LRRC4, LRRC4C, LRRN3, LRRTM2, LRRTM4, LTBR, MADCAM1, MAG, MAP4K2, MC1R, MCAM, MDGA1, MEGF10, MERTK, MET, MFAP3L, MGRN1, MILR1, MMP14, MMP2, MOG, MPIG6B, MPL, MPZ, MPZL3, MRC1, MRC2, MSN, MTNR1A, MTNR1B, MUC1, MUC15, MUSK, MYLK, MYLK2, NAALAD2, NCAM1, NCAM2, NCSTN, NECTIN1, NECTIN2, NECTIN3, NEGR1, NEO1, NETO2, NFASC, NGFR, NLGN1, NLGN2, NLGN3, NLGN4Y, NOTCH1, NOTCH2, NOTCH3, NOTCH4, NPFFR1, NPFFR2, NPR2, NPR3, NPTN, NPTXR, NPY1R, NPY2R, NPY5R, NRCAM, NRP1, NRP2, NRXN1, NRXN2, NRXN3, NT5E, NTM, NTNG1, NTNG2, NTRK1, NTRK2, NTRK3, NTSR2, OCLN, OGFR, OPCML, OPRD1, OPRK1, OPRL1, OPRM1, OSCAR, OSMR, P2RY6, PCDHAC1, PCDHB7, PCDHGA1, PCDHGA10, PCDHGA11, PCDHGA12, PCDHGA3, PCDHGA5, PCDHGA6, PCDHGA7, PCDHGA8, PCDHGA9, PCDHGB6, PCDHGB7, PCDHGC3, PCDHGC5, PCSK4, PDE1A, PDE1B, PDE1C, PDGFRA, PDGFRB, PEAR1, PECAM1, PGAP6, PILRA, PILRB, PLA2R1, PLAT, PLAU, PLAUR, PLD2, PLSCR4, PLVAP, PLXDC1, PLXDC2, PLXNA1, PLXNA2, PLXNA3, PLXNA4, PLXNB1, PLXNB2, PLXNB3, PLXNC1, PLXND1, PODXL, PRLHR, PRLR, PROC, PROCR, PRSS55, PRTG, PSEN1, PTCH1, PTCH2, PTGDR, PTGFRN, PTGIR, PTPRB, PTPRC, PTPRD, PTPRF, PTPRG, PTPRJ, PTPRK, PTPRM, PTPRO, PTPRS, PTPRT, PTPRZ1, PVR, RAMP1, RAMP3, RECK, REN, RGMB, RHBDL2, RNF43, ROBO1, ROBO2, ROBO3, ROBO4, ROR1, ROR2, RPSA, RTN4, RTN4R, RYK, S1PR1, SCARB1, SCARF1, SCN11A, SCN1A, SCN1B, SCN2A, SCN3A, SCN8A, SCN9A, SCTR, SDC2, SDC3, SDC4, SDK2, SELL, SELP, SELPLG, SEMA4D, SEMA6A, SGCG, SIGLEC1, SIGLEC10, SIGLEC14, SIGLEC7, SIGLEC8, SIGLEC9, SIRPA, SLAMF7, SLC1A5, SLC40A1, SLC4A11, SLC6A12, SLC9A1, SMO, SORCS1, SORL1, SORT1, SPACA6, SPN, SSTR1, SSTR2, ST14, STAB1, STX1A, STX3, SV2A, SV2B, SV2C, TACR1, TACR3, TAP1, TAP2, TCTN2, TCTN3, TEK, TFR2, TFRC, TGFBR1, TGFBR2, TGFBR3, THBD, THSD7A, THY1, TIE1, TIGIT, TLR1, TLR2, TLR4, TMC1, TMC2, TMED5, TMEM123, TMEM132A, TMEM167A, TMEM216, TMEM53, TMEM59L, TMEM67, TMIGD3, TMPRSS6, TNFRSF10A, TNFRSF10B, TNFRSF10C, TNFRSF10D, TNFRSF11A, TNFRSF11B, TNFRSF12A, TNFRSF13C, TNFRSF14, TNFRSF19, TNFRSF1A, TNFRSF1B, TNFRSF21, TNFRSF25, TNFRSF8, TRAF2, TREM1, TREM2, TRHDE, TRPC6, TRPV2, TRPV5, TSHR, TSPAN13, TSPAN14, TSPAN15, TSPAN17, TSPAN33, TSPAN5, TYRO3, TYROBP, ULBP3, UNC5A, UNC5B, UNC5C, UNC5D, VCAM1, VIPR1, VIPR2, VLDLR, VSIG4, VSIR, VSTM2B
Column: media-1.xlsx-Supp_Table_18-Unnamed_4

Paper: PMC11326171 (part 2 of 2)
